Source: Rummagene, which extracts columns of genes from supplementary tables. Genes are given as human symbols even where the study used another organism, and not in the table's order.

Genes (20): H3C6, NKX6-2, ZNF154, RBAK, CDKL2, KCNC1, DAB2IP, SPDYA, BMP4, FOXD2, CFTR, DNM3, CDKN2A, RASSF1, LYPD3, ZFP41, CFAP100, PKDREJ, TSPYL5, ZNF540
Column: v1.xml-Table_2-Hypermethylated_in_Tumor

Genes (18): WFDC6, SCGB1D1, GCSAM, PAX4, CD300E, SPRR1B, CYP11B1, CD1B, CD1E, MNDA, AKT3, CCL20, KPNA1, CCR6, SPRR1A, KRTAP13-1, OR51B4, KLK9
Column: v1.xml-Table_2-Unnamed_6

Genes (18): RSPH9, PBX4, RAB31, CFTR, CDKL2, H3C12, BMP4, SPDYA, CFAP100, NKX6-2, STEAP4, H3C8, DAB2IP, ZNF540, CDKN2A, ZNF154, ZFP41, DNM3
Column: v1.xml-Table_3-Symbol

Genes (5): CDKN2A, H3C8, ZNF154, STEAP4, CDKL2
Column: v1.xml-Table_4-Gene; v1.xml-Table_5-Gene

Paper: PMC3330167
